Paper: PMC8798309
Source: Rummagene, which extracts columns of genes from supplementary tables. Genes are given as human symbols even where the study used another organism, and not in the table's order.

Column: 10875_2022_1215_MOESM1_ESM.docx-1-Gene
Caption: diagnosis of MIS-C was defined based on the World Health Organization (WHO) criteria (Table **S1**)  Supplementary file1 (DOCX 1499 KB)
Genes (10): NLRC4, NOD2, MASP1, TYK2, ARPC1B, POLE2, UNC13D, RORC, KMT2D, RC3H1

Column: 10875_2022_1215_MOESM1_ESM.docx-5-Parameters
Caption: diagnosis of MIS-C was defined based on the World Health Organization (WHO) criteria (Table **S1**)  Supplementary file1 (DOCX 1499 KB)
Genes (22): MSRA, CXCL10, IFNG, IFNA17, IFNA6, IFNA21, IFNA8, IFNB1, IL22, GAD2, IFNA10, IFNW1, IFNA1, TGM3, TGM4, IFNA4, IL17F, PVALB, TGM2, IFNA5, DDC, IFNA2
